Paper: PMC6214707
Gene lists read by software from the paper's tables and supplementary files (Rummagene). Names were converted to human gene symbols, whatever the organism studied; row order is not kept.

Column: v1.xml-Table_3-Gene
Genes (10): ITPR1, PRKG1, PIK3R1, MAP2K4, SP3, PDE1A, GRB2, NFKBIA, MEF2C, CTNNB1
